Paper: PMC4187483
Source: Rummagene, which extracts columns of genes from supplementary tables. Genes are given as human symbols even where the study used another organism, and not in the table's order.

Column: jah3-3-e000626.nxml--Symbol
Caption: NFAT5 (Figure 10), we identified about 2000 differently regulated gene products (Figure 11A and **Table 1**)  Transcriptional Targets of NFAT5 in Stretch‐Stimulated HUASMCsACTBL2RARBNCEH1TMEM2ANXA3ANXA10LIFRLIPAALDH1A1SULT1B1LIPGKCNE4INPP4BSPOPLPGM2L1NOLC1C1orf27CCDC23PLK2TSPAN13TNCDDX18PCTPDUSP4KIAA1324LTPRSULT1E1DNTTIP2AADACNPR3AKR1C2TBX18STK4SUZ12GLE1FRS2GTF2E1NFAT5BMP6GTF3C3PLAUTMEM45APCYOX1CD9PRSS12FAM8A1DNM1LASS1TPD52L1ATP8B2TCP11L2CLDN11CPT1ACDCP1IMPAD1PLIN2LMOD1HS2ST1CACNB3STRADBC13orf31ATP10DC5orf32TOB1SOD2ARMCX6KRT34BNIP3LPXKPDLIM3SLC37A3TBL1XR1ZNF286AIRAK4PDGFRLC9orf6MYO1DMT1GKRT19CAMK2DNUDT21LRRC8AADAM12LOXL4C1QTNF1DYNLT3NMD3RECKRAF1CYP1B1ZEB2AKAP12SGCECDK8DNAJB6SNORD116‐24FADS1SLC2A10MDKCREB3L1SLC39A6SURF4RNF149TMEM106CSYT11CCNG1ANKRD13AICAM1TMEM87BDCAF12FAM198BFAM171BSLC35B1SOAT1ABI3BPLOC554202APLP2JAM3WIPI1MEA1SCD5MLECTMCO1
Genes (116): DNAJB6, BPNT2, LRRC8A, NOLC1, NCEH1, ODR4, CYP1B1, KRT19, SURF4, CDK8, TPR, SPOPL, CREB3L1, LMOD1, SCD5, CEMIP2, TMEM106C, CAMK2D, PLK2, STK4, TSPAN13, TMEM87B, DUSP4, ALDH1A1, ANKRD13A, TBL1XR1, RAF1, NPR3, LIFR, C1QTNF1, SLC39A6, BNIP3L, DNTTIP2, PDGFRL, SUZ12, PCYOX1, PXK, IRAK4, MEA1, PLIN2, ABI3BP, ANXA3, DNM1L, KCNE4, GTF2E1, PGM2L1, CCNG1, DDX18, BMP6, LIPG, ZNF286A, TBX18, PLAU, GLE1, SOAT1, PCTP, FAM171B, SVBP, ICAM1, MYO1D, ATP10D, MLEC, ADAM12, LACC1, LIPA, NMD3, GTF3C3, ASS1, CYSTM1, DCAF12, TPD52L1, TCP11L2, FADS1, FAM8A1, TMEM45A, ZEB2, SOD2, ARMCX6, MDK, NFAT5, PDLIM3, AADAC, RNF149, GASK1B, CDCP1, NUDT21, ATP8B2, ELAPOR2, TMCO1, RECK, CACNB3, SLC37A3, SULT1E1, MT1G, SLC35B1, CLDN11, ABITRAM, PRSS12, DYNLT3, HS2ST1, AKAP12, STRADB, TOB1, SYT11, APLP2, SLC2A10, AKR1C2, INPP4B, SGCE, KRT34, CD9, LOXL4, FRS2, ANXA10, WIPI1, SULT1B1
